Gene lists read by software from the paper's tables and supplementary files (Rummagene). Names were converted to human gene symbols, whatever the organism studied; row order is not kept.

Genes (29): APOBEC3A, APOBEC3B, APOBEC3G, CRTC1, CRTC2, EZH2, HDAC1, HLF, JUN, KAT2B, KLF15, NF1, NR2C2, NR5A2, NRF1, ONECUT1, PPARA, PRMT5, RFX1, SETDB1, SIRT1, SON, SP1, STAT1, STAT2, STAT3, TBP, YY1, ZHX2
Column: fmicb-12-724877.nxml--cccDNA_minichromosome_partner
Caption: al., 1993; Waris et al., 2001; Bouchard et al., 2006; Benhenda et al., 2009; **Table 2**  HBx interacting proteins listed together with the cellular processes or pathways in which they are involvedRPB5TFIIBTBPTFIIHCBPP300PCAFATF/CREBATF3ICERIIgammagadd153/Chop10c/EBPANF-IL-6ETS/ERG#EGR/EGRF1SMAD4Oct1RXRP53PRMT1Spindlin1PP1JMJD5DDB1SMC5/6hepatocystinClathrin heavy chainHSPA5HSPA9CALD1HSPA8XRCC6PDIA4PRKCSHHSPA6DDX17HSPA1LHSPA1ASIRT1Set1A/SETD1A#LSD1#CRTC1CPAP/CENPJCREB/CREB1CRM1/XPO1NFκB#VISA/MAVsMDA5GRP78AKT1Bcl-2BCL2L1HDAC1SP1#HIF1aUSP-15PARP1Cardiolipin (lipid)Prdx1Parvulin 14/PIN4Parvulin 1714-3-3ζc-mycOrail proteinHMGB1FXR/NR1H4PP2Ac/PP2CASMYD3P62TLR4BST-2@MBD2TRUSS/TRPC4APMKI67ENPEPMIFPYYNOLC1CDC42IQGAP1LMO7ACTN4CTNNA2MYH2FILAMINITGB1TLN1NRXN1CDH2NOTCH4CTNNB1ANXA2ATP5BPSMC4PSMB3VDAC1VDAC2SLC25A3S100A9SLC25A5SLC25A10SLC20A1SLC3A2RAP1BRAB10RAB11BRAB5AFIS1KIF1BDAP3VIMJUPRPS7RPS10RPS16RPS20RPL30RPL38BANF1AP1B1BSGACTR1ASRSF1ATP5C1PCMT1PPIAHIST2H2BEPCBP1GAPDHHSP90AB1COXIII@ECSITSkp2PSMA7/XAPC7PSMC1PSMA1PLSCR1GRNSPRY1NKD2SYVN1NOTCH3LAMC3SERTAD1GAAUSP37E4F1Pregnane X receptorapoA-IhBubR1/BUB1c-FLIPLc-FLIPSAIFAMIDAIB1eEF1A1VCPRPS3aGli1Phosphor-p65IPS-1C/EBPαPTTG1@Cul1@TNFR1@CortactinYes1CRK-D2c-SrcY124RasGAPAblITSN-D1/ITSN1Abl2OSF/OSTF1TecPIG2/GAMTARH6EFSRHG4VINE-D1VINE-D3HSP72/ASPA1AC/EBPbetaDNMT3ABaxVBP1betaPIXHBXIPPin1ARPP2Calphacyclin E/Avinexin-betaJab1/cops5GNbeta5p120E4FHepsinHsp60PPARgammaASC-2E2F1NF-AT1/NFATC2Tbp1NF-IL6Jak1XAP-1/UVDDB/DDB1HVDAC3/HDAC3@AP2α#SetDB1#HP1/CBX1#Id-1#HDM2/MDM2#WDR5CBFβinhibitors of differentiation 1 (Id1)inhibitors of differentiation (Id3)PRPF31

Genes (124): ACTN4, ACTR1A, AIFM1, AIFM2, AKT1, ANXA2, AP1B1, AR, ATF3, ATP5F1B, ATP5F1C, BANF1, BCL2, BCL2L1, BSG, BST2, CALD1, CDC42, CDH2, CEBPB, CFLAR, CRTC1, CTNNA2, CTNNB1, DAP3, DDB1, DDX17, DNMT3A, E2F1, E4F1, ECSIT, EFS, ENPEP, FIS1, GAA, GAPDH, GRN, GTF2B, H2BC21, HDAC1, HMGB1, HSP90AB1, HSPA1A, HSPA1L, HSPA5, HSPA6, HSPA8, HSPA9, IFIH1, IQGAP1, ITGB1, JUP, KAT2B, KDM1A, KDM8, KIF1B, LAMC3, LAMTOR5, LMO7, MBD2, MIF, MKI67, MYH2, NCOA3, NKD2, NOLC1, NOTCH3, NOTCH4, NRXN1, PARP1, PCBP1, PCMT1, PDIA4, PLSCR1, POLR2E, PPARG, PPIA, PRKCSH, PRMT1, PRPF31, PSMA1, PSMB3, PSMC1, PSMC4, PTTG1, PYY, RAB10, RAB11B, RAB5A, RAP1B, RHOB, RPL30, RPL38, RPS10, RPS16, RPS20, RPS7, S100A9, SERTAD1, SIRT1, SLC20A1, SLC25A10, SLC25A3, SLC25A5, SLC3A2, SMAD4, SMYD3, SP1, SPRY1, SRSF1, SYVN1, TBP, TLN1, TLR4, TNFRSF1A, TP53, USP37, VBP1, VCP, VDAC1, VDAC2, VIM, WDR5, XRCC6
Column: fmicb-12-724877.nxml--Interaction_partner

Paper: PMC8482013
